Paper: PMC11982295
Source: Rummagene, which extracts columns of genes from supplementary tables. Genes are given as human symbols even where the study used another organism, and not in the table's order.

Column: 41598_2025_94989_MOESM1_ESM.docx-1-geneID
Genes (49): ATP6V0A4, BEX1, BRINP2, C5orf46, CCL26, CDK4, COXFA4L3, CR1, CSF2, CXCL10, CXCL3, CXCL5, CYP27B1, DDX3Y, DKK1, EHF, EIF1AY, ENTHD1, EREG, F13A1, FREM3, GFY, GNGT1, HCK, HSPB3, IL31RA, IL36B, IL36RN, KDM5D, KRT34, LCN2, LEP, LHX8, MARCO, MCEMP1, NLGN4Y, NR0B1, ODAM, OTX2, PF4, PI3, PSG4, RPS4Y1, SCNN1B, SHH, SNTG2, USP9Y, UTY, ZFY
